Paper: PMC8191425
Source: Rummagene, which extracts columns of genes from supplementary tables. Genes are given as human symbols even where the study used another organism, and not in the table's order.

Column: aiht-72-070.nxml--Compound; aiht-72-070.nxml--Comp; aiht-72-070.nxml--Prediction_tool; aiht-72-070.nxml--Tested_substances
Caption: **Table 8**  Minimum inhibitory, bactericidal, and fungicidal concentrations of N-(substituted phenyl)-2-chloroacetamides (means ± standard errors)MIC (μg/mL)SP1SP2SP3SP4SP5SP6SP7SP8SP9SP10SP11SP12Ant/MycMBC/MFC (μg/mL)
Genes (9): SP1 SP2 SP3 SP4 SP5 SP6 SP7 SP8 SP9
